Paper: PMC13396892
Source: Rummagene, which extracts columns of genes from supplementary tables. Genes are given as human symbols even where the study used another organism, and not in the table's order.

Column: CTM2-16-e70744-s012.xlsx-Table_S1-Unnamed_25
Genes (119): ACAP1 ARHGAP15 ARHGAP25 ARHGAP30 ARHGAP9 CCL5 CCR2 CCR7 CD2 CD247 CD27 CD28 CD38 CD3D CD3E CD3G CD40 CD48 CD52 CD53 CD6 CD79A CD86 CD8A CFH CFHR1 CLEC2D CORO1A CSF2RB CST7 CYBB DOCK11 DOCK2 DOK2 EVI2B F5 FCRL3 FCRL5 FYB1 GIMAP4 GIMAP5 GIMAP6 GIMAP7 GLYR1 GPR171 GPR18 GPSM3 GZMK HCLS1 HCST ICOS IFFO1 IKZF1 IL10RA IL16 IL2RB IL2RG IL7R INPP5D IRF4 ITGA4 ITK ITM2C KLHL6 KLRD1 KLRK1 LAT LAX1 LCK LCP2 LILRB1 LPXN LY9 MAL MFNG MPEG1 MS4A1 MS4A6A MZB1 NCF4 NCKAP1L NLRC3 P2RY8 PAG1 PARVG PAX5 PIK3CD PLAC8 PLEK PRKCB PRKCQ PTPRC PTPRCAP PVRIG RIPOR2 SASH3 SELL SELPLG SH2D1A SIRPG SIT1 SLAMF1 SLAMF6 SPNS1 STAT4 STK10 TARP TBC1D10C TBX21 TCL1A THEMIS2 TIGIT TLR1 TNFRSF4 TRAF3IP3 TRAT1 VAMP5 XCL1 XCL2
